Paper: PMC13355745
Source: Rummagene, which extracts columns of genes from supplementary tables. Genes are given as human symbols even where the study used another organism, and not in the table's order.

Column: mmc3.xlsx-Sheet1-Unnamed_1
Genes (81): ADAMTS17, ATP1B3, ATP5ME, BNIP3L, CD36, CD52, CDKN1C, CMSS1, COBLL1, COP1, DPYD, EGFR, ENG, FLT1, FMN1, FN1, FOXP1, FSTL3, FTH1, FYB1, GPX1, GSTP1, HBA2, HBB, HLA-DRA, HLA-DRB5, HSPA1A, HSPH1, IGF2BP3, IGFBP3, INHBA, IRAK3, ITGB1, KATNBL1, KLRD1, KRT18, KRT7, LDHB, LRMDA, LTA4H, LYZ, MBNL1, MGST3, MIF, MME, MT-ATP6, MT-CO1, MT-CO2, MT-CO3, MT-CYB, MT-ND1, MT-ND2, MT-ND3, MT-ND4, MT2A, NECTIN3, NEDD4L, NRG1, PAGE4, PAPPA2, PDK4, PEG10, PHLDA2, PLIN2, PLXDC2, PRDX1, RACK1, RIPOR2, RPL13, RPS2, S100A9, SAMHD1, SASH1, SERPINE1, SLC1A3, SPP1, TACC2, TENT5A, VCAN, XAGE3, ZNF292
